Paper: PMC3383753
Source: Rummagene, which extracts columns of genes from supplementary tables. Genes are given as human symbols even where the study used another organism, and not in the table's order.

Column: pone.0039400.s012.xls-Table_S3-Table_S3_List_of_z-scores_from_the_Accell_siRNA_library_screening_for_modulators_of_autophagy_in_cancer_cell_lines_of_different_lineages; pone.0039400.s012.xls-Table_S3-Unnamed_2; pone.0039400.s012.xls-Table_S3-Unnamed_4; pone.0039400.s011.xls-Table_S2-Table_S2_List_of_Accell_siRNA_pools_RNAi_Global_Plate_G-201000_lot_80103_used_to_screen_for_autophagy_modulators_in_cancer_cell_lines_of_different_lineages
Caption: caused an accumulation of the LC3-positive speckles that are suggestive of autophagy (Fig. S1A–C; **Table S3**)  List of z-scores from the Accell siRNA library screening for modulators of autophagy in cancer cell lines of different lineages. (XLS)  Click here for additional data file
Genes (70): ABL1 AKT1 AKT2 ATP1A1 ATR AURKB BCL2 CASP3 CCNB1 CDC14A CDC14B CDC14C CDC25A CDC25B CDC25C CDK2 CDK4 CDK5 CDK6 CDK7 CDK9 CDKN1A CDKN1B CDKN3 CHEK1 CHEK2 CHUK COPB1 CTNNB1 EGFR EIF2AK2 ERBB2 EZR GSK3B HIF1A IKBKB ILK KIF11 LCK MAP2K1 MAP3K5 MAP3K7 MAPK1 MAPK14 MAPK3 MAPK8 MDM2 MET MTOR MYC NCK1 PLK1 PPP2CA PPP3CA PPP3CB PPP3CC PPP3R1 PPP3R2 PRKCA PRKDC PTEN PTK2 RAF1 RB1 RHOA ROCK1 SRC TP53 TTK WEE1

Column: pone.0039400.s010.xls-Table_S1-Table_S1_List_of_positive_hits_from_the_siRNA_library_screening_of_the_human_kinome_for_modulators_of_viability_in_cancer_cell_lines_of_different_lineages
Caption: the kinome, that when knocked down significantly reduced cell viability (z-score less than -2) (**Table S1**)  List of positive hits from the siRNA library screening of the human kinome for modulators of viability in cancer cell lines of different lineages. (XLS)  Click here for additional data file
Genes (8): BRAF CHEK1 CNKSR1 COPB2 RPS6KA2 SRC TNK2 WEE1

Column: pone.0039400.s010.xls-Table_S1-Unnamed_2
Genes (15): AKT2 COPB2 COQ8B DGUOK HASPIN INSRR MAP3K4 MAP3K8 MAP4K2 PIK3CB PLK3 PRKAR2B RFK RPS6KA2 TAF1L

Column: pone.0039400.s010.xls-Table_S1-Unnamed_4
Genes (37): AKAP11 AKT2 AVPR1B CHEK1 CMPK1 COPB2 DGKE DGUOK INSRR JAK2 MAP2K3 MAPK14 MAPK8IP3 MARK2 MATK MET NEK11 NLK NME2 NME4 NTRK3 PACSIN1 PI4KA PI4KB PKIB PMVK PRKAR1A PRKAR2B PRKD2 RAPGEF3 RPS6KA2 STK24 TAF1L TLR4 TPK1 WEE1 YWHAH

Column: pone.0039400.s010.xls-Table_S1-Unnamed_6
Genes (20): AKT2 AVPR1B CHEK1 CNKSR1 CSNK2B ERN1 GSK3A JAK1 JAK2 MUSK PI4K2A PKN3 PRKAR2B PRPSAP1 RIPK3 RPS6KA4 STYK1 TRAT1 TYRO3 WEE1

Column: pone.0039400.s010.xls-Table_S1-Unnamed_9
Genes (6): AKT2 CHEK1 COPB2 PRKAR2B RPS6KA2 WEE1

Column: pone.0039400.s010.xls-Table_S1-Unnamed_10
Genes (6): AVPR1B CNKSR1 DGUOK INSRR JAK2 TAF1L
